Paper: PMC8087628
Gene lists read by software from the paper's tables and supplementary files (Rummagene). Names were converted to human gene symbols, whatever the organism studied; row order is not kept.

Column: v1.xml-Table_2-Cytokine
Genes (7): SERPINE1 TNFSF10 CSF3 HGF CCL27 EGF IFNA2
